Paper: PMC4161233
Gene lists read by software from the paper's tables and supplementary files (Rummagene). Names were converted to human gene symbols, whatever the organism studied; row order is not kept.

Column: v1.xml-Table_2-Size_nm_Zeta_mV
Genes (9): FLT1 MET MYC PKN3 PLK1 PLXDC1 PTK2 STAT3 VEGFA
